Paper: PMC11312162
Source: Rummagene, which extracts columns of genes from supplementary tables. Genes are given as human symbols even where the study used another organism, and not in the table's order.

Column: ijms-25-08194.nxml-Table_1-Gene
Genes (8): APAF1 FADD GAPDH MLKL PPIF RIPK1 RIPK3 TRADD
